Gene lists read by software from the paper's tables and supplementary files (Rummagene). Names were converted to human gene symbols, whatever the organism studied; row order is not kept.

Genes (14): RPS13, RPS15, RPS16, RPS17, RPS18, RPS19, SP1, SP2, SP3, SP4, SP5, SP7, SP8, SP9
Column: 12889_2024_Article_18374.nxml-Table_2-Participant

Paper: PMC10964656
